Paper: PMC9794691
Source: Rummagene, which extracts columns of genes from supplementary tables. Genes are given as human symbols even where the study used another organism, and not in the table's order.

Column: 41698_2022_337_MOESM2_ESM.xlsx-Table_S3-Unnamed_3
Caption: understood pharmacology targeting diverse protein functions in two screen formats (Fig. 3a, Supplementary Data **1**)  Supplementary Data 1
Genes (29): AKT1, ALK, ATM, ATR, AURKA, AURKB, AXL, BRD4, BRD9, CDK7, ERBB2, EZH2, GPX4, HDAC9, JAK1, MET, PAK4, PIK3CA, PIK3CB, PRMT5, PRRT2, PTPN11, SETD7, SIRT1, SRC, TGFBR1, TRPA1, YAP1, YES1

Column: 41698_2022_337_MOESM3_ESM.xlsx-Supplementary_Table_S4-Unnamed_2
Caption: understood pharmacology targeting diverse protein functions in two screen formats (Fig. 3a, Supplementary Data 1–**2**)  Supplementary Data 2
Genes (15): AKT1, ALK, ATM, AURKA, AURKB, AXL, BRD4, GPX4, HDAC9, JAK1, PIK3CA, PIK3CB, PRMT5, PTPN11, SRC
